Gene lists read by software from the paper's tables and supplementary files (Rummagene). Names were converted to human gene symbols, whatever the organism studied; row order is not kept.

Genes (8): CFTR, KRT7, JAG1, AQP1, GPBAR1, TAGLN, SCTR, AQP4
Column: 41467_2024_51487_MOESM1_ESM.pdf-0-Gene

Genes (1338): TRIM27, ITGA5, EGR1, EFNA1, CLEC1B, CDK1, ADRM1, PPIF, GPX4, GARRE1, TSPO, ATP2A2, COX7A1, CDH2, RALB, HSP90AA1, HAX1, THBS2, FRZB, COX5A, HINT1, CETN2, IQGAP2, HACD3, FOSL2, CD151, RANBP1, MRPL37, EFNB2, RAB21, C1orf122, ARMCX3, ELN, NTS, ITGB5, AKR1B1, NDUFB5, MAFF, IFT22, NPR3, CHMP2A, LAMTOR5, OST4, TSC22D4, NHERF2, GRAP, AK3, CD200R1, CNPY3, PSMB6, BID, UBE2I, MIEN1, CEMIP2, TMEM230, SCARB2, FLNB, TEK, RGS5, NEDD9, GALNT14, POLR1D, ADGRL4, ZFP36, THRAP3, TSPAN4, PTGES3, SECISBP2, TRAPPC2L, CHTOP, AMHR2, AP2B1, EIF4EBP1, PRC1, CDH11, TP53I11, SLIRP, CTSB, MRPS15, PRCP, COX7B, TMEM219, TGFBR2, DPYSL3, SELENOK, NDUFS8, SGCE, COL21A1, CAV2, LPAR4, RNF181, A2M, ACP5, B2M, YIPF3, NELFE, LGALS1, MRC2, APLNR, SGK1, PTMS, ALPL, CAPG, MRPL18, TOB1, RPP25, NDUFA2, DDR2, COTL1, NAA38, GNB1, NUCB1, ANXA1, USP18, HINT2, KDELR3, TSPAN5, TPM3, NICOL1, TCF21, POMP, ENSA, LAMTOR2, KRT8, MEIS2, CTSL, CCDC85B, TMEM37, CTHRC1, MAPRE2, AFAP1L1, NARF, IPO11, WDR26, MRPL17, ARHGDIA, AP2M1, LMCD1, H1-2, NAA10, BGN, HP1BP3, DDX17, GPC3, HNRNPD, PPP1CA, HAPLN1, ATP5IF1, EEIG1, CLIC1, AAMDC, RBPJ, RUNX1T1, IGFBP7, LPAR1, EMILIN1, MATN2, VAPA, GPX8, SCN7A, HSP90B1, DES, KCTD12, FTL, DUT, COX5B, SPTAN1, IMMT, PVALB, CTNND1, SYNCRIP, GULP1, GRN, MEOX2, TTI2, HLA-DPB1, AKAP13, RALA, ZNF385D, HSPG2, PDLIM5, FIS1, BAX, DDIT3, IFITM2, RYBP, TUBB2A, RPS19BP1, PGLS, SAT1, HPGD, DAB2, HEXB, CELF2, ABI3, DNTTIP2, SRGAP1, RHOC, GSTK1, KRT10, SERPINB6, TCF7L1, SDHD, NSG1, MRPS16, SMTN, NRN1, PECAM1, UACA, RPL26L1, IFITM10, KDR, USP1, ATOX1, TGFBR3, CD55, MAP4K2, ARHGEF7, NAGK, DNAJB1, ATP5F1D, F8, NUCB2, PSMC3, DNAJC8, RBM25, ZNF281, KXD1, LTBP4, TM2D2, PRSS35, HES1, TMEM70, HSPA1B, MAP4K4, TUBA1C, TPGS2, FLT1, RALY, NAMPT, ADIPOR1, NOTCH1, TECR, GMFG, POLR2I, GPR183, ROMO1, ARL2, TNFRSF11B, ID1, FYN, CAST, PRDX1, TAGLN, NUSAP1, GGA1, CYBA, EIF1AX, YIF1A, NUDC, FILIP1L, TIMP2, EPN1, LUM, BPTF, FABP1, DTD1, SRSF4, RENBP, LRAT, SH3BGRL3, TCN2, SPARCL1, PNRC1, ARGLU1, ARL6IP4, LGMN, CAPN6, FOXS1, NPC2, CAPZB, PON2, CALCRL, KPNA2, PDLIM1, HHIP, HADHB, ABHD17A, C1QBP, UBA1, EHD3, DKK1, PRSS23, DDAH2, COL1A2, NR4A1, PLPP3, ROBO1, COL12A1, NDUFB2, HNRNPAB, ARPC1B, AMDHD2, SLC40A1, CAVIN1, ACTR2, SNAI2, TUBB6, GNG5, OSTF1, ARHGAP23, VEGFA, FBN1, ICA1, GSDMD, ITM2B, PIP4K2A, CAVIN2, DTYMK, TK1, B4GALT1, ST6GAL1, CTTN, BMPER, MPST, FCN2, RASIP1, ARF6, SLC9A9, NR1H4, CRIP2, SMC4, RAMP1, UBXN1, NUPR1, UCHL1, MYL6B, SNX2, PROCR, FEZ1, SERPINE2, ARF4, DEGS1, RNASEH2A, ARRDC3, TGFB1, MORF4L2, FCGRT, WSB1, CD93, FSCN1, S100A6, IL32, ZYX, HGF, PMF1, GOPC, NDUFB4, BAG1, PRMT2, PPFIBP1, FERMT2, COPZ2, MLF2, DONSON, TMEM109, STEAP4, PTTG1IP, CREB5, TIMP1, COLEC12, AP1S2, RNF145, COL1A1, QSOX1, CD81, NCKAP1, SYAP1, RHOB, H1-0, RAP1B, ID2, NID1, BIRC5, BNIP3, SELENOW, PHB1, GEM, ECRG4, FAM167B, HMGN2, IMP3, APH1A, PCBP1, CPE, BCAM, HSBP1, NAXE, WASHC5, PTPRN2, ARHGAP29, REEP3, CASKIN2, RELN, PPM1F, NDUFC1, ACSM3, SSBP1, LAMB2, CAPNS1, CDO1, TCEAL4, EPOR, NUDT3, PGM2L1, GASK1B, MTSS1, SLC3A2, CBX1, CASP4, AHNAK, CPM, CEBPD, NUCKS1, BAG3, GOLIM4, CTSC, PRRX1, GNB2, RAPGEF5, FBLN1, RPS27L, NDUFB1, DNAJB6, CERCAM, CBX5, UBXN4, FXYD5, WIPI1, PDLIM2, CKAP4, SOD3, RAB34, VAMP2, CRELD2, IVNS1ABP, HOPX, IRF1, NUDT1, NTF3, PCDH12, CDCA4, AK2, PSME2, LDB2, BHLHE40, MZT2A, WWTR1, APOC3, TPM2, CLDN5, LPP, PTTG1, WARS1, IDI1, FGF23, RBFOX2, FAM241A, DAZAP2, MAPK3, NPL, ATP6V1F, CREM, SRRM2, SMOC2, FXYD1, GLIPR2, SPON2, NFIC, LAGE3, ISLR, PRADC1, TPST2, HIGD2A, PHGDH, PSENEN, BCAP31, GNAS, CTSD, MT1E, MRPL22, PDIA6, LOX, DSTN, YWHAH, HMGA1, PCDH7, ANTXR1, HDAC7, RAB13, FKBP10, LRMDA, PCDH9, RBP1, ETFB, SH3GL1, VAMP5, STAB1, CRBN, PCLAF, RPS4Y1, PDLIM4, ECM1, LAPTM5, IL11RA, COL5A1, GLMP, FLOT1, UPP1, CDH5, EPAS1, KLF4, TSN, SDCBP, EPHB2, H2AZ2, MID1, KLHDC8B, LSM2, SFRP2, MGP, YBX1, DDT, NID2, MARCKSL1, INSR, CALR, HIF1A, ARRB2, DPYSL2, BRD4, SRSF9, DIO3, SNRK, PRKAR1A, QKI, VAT1, SH3TC1, PPP1CC, SMAGP, SUMO3, GNAQ, MLKL, SYPL1, HSPE1, EIF5B, TACC1, VCAM1, CSRNP1, COL4A1, SET, VAMP8, MMRN2, GATA4, ADD3, TYMS, GSN, MACF1, BASP1, NECTIN2, TOP2A, CDKN1C, HCFC1R1, IGFBP4, AIF1, NRP2, PLVAP, DAP, MIDN, TM4SF18, MGST2, SPATS2, COL5A2, ATP6V0E1, CAPZA2, ROBO2, SNX3, LIFR, FGFR1, ACKR5, CMTM8, DBN1, ALDH18A1, COL4A2, GJA4, MT2A, MYADM, NT5E, S100A11, TCIM, PLAC9, MFAP2, RABEP1, PDIA5, SDC2, AURKAIP1, LYPLA1, ATP1B1, GIMAP7, CD14, BCAP29, H2AX, MAF1, TRIOBP, YWHAB, POLR2L, MICOS10, S100A10, DLK1, ADM, PFN2, COL3A1, LTBP1, OLFML2B, MZT2B, CCNB2, OAZ2, CORO1B, COXFA4L2, RBPMS, HSPA12B, TUBB, FCGR2B, CBX3, ETS1, OIT3, NRK, LAMA4, EDNRB, FKBP2, JUNB, CYRIB, SPON1, MANF, S1PR1, SYT1, HSPA1A, TPI1, PDCD6, CYYR1, MYO1C, KDELR2, TPM4, PTPRE, JAK1, PRICKLE1, ITGA9, SERPINF1, PYCR1, C1orf54, CAV1, MMP14, PTPRB, INPP1, SLC39A7, CKS1B, DNASE1L3, MYCT1, ERG, CD47, PFN1, MAP1B, FLT4, GGT5, CD4, GOLGA4, MSN, KCNJ8, CNOT7, FCER1G, DEPP1, ADAMTS13, JPT1, FAM114A1, CARHSP1, SELENOP, CRTAP, CETP, MYL12A, FBLN5, RNASE1, TMEM255B, KRT18, DEK, AP2S1, EGFL6, COX6C, HYAL2, AKR1A1, RER1, CCDC124, NFKBIZ, LMNA, NPDC1, CALM1, PLK2, ADAMTSL3, EXOC3L1, EI24, CHP1, MAPK1IP1L, EDN1, RHBDD2, CDC26, NBEAL1, EMP1, ATP5F1E, APP, TLN1, HLA-B, NPR1, MXRA5, ARL4A, VCP, KLF6, CLEC2B, S100A13, VASP, BUD31, SELENOM, IL6ST, AP3S1, PSEN2, BICC1, FBN2, C7, INTS3, FEZ2, HIBCH, CYB5A, FXYD6, NFE2L1, CCDC34, GPX3, TMEM256, PLIN2, ERP29, C1QTNF2, LIMCH1, MLXIP, IL33, MGAT1, SERPINB9, TLCD4, NPM3, INHBA, EBF2, HPCAL1, LGALS8, COLEC11, NRP1, EGFL7, ZWINT, UBE2B, KTN1, CTNNAL1, CXCL14, PDGFRL, LPAR6, TNFAIP1, CRK, NHP2, TSPAN14, CDC42EP1, PMP22, SMIM3, SULF1, IGF1, RHOA, EIF5, P2RX4, RAB11A, ROBO4, ATP5ME, ALCAM, TUBB2B, CKS2, ELF1, MCAM, TMEM88, MEIS1, ANGPTL4, TOMM7, FRMD4B, ZNF503, IGFBP5, LAMP1, TRIO, OAZ1, ST13, MYC, NOSTRIN, SSPN, SERTAD3, IFNAR2, TXNDC17, MRPL35, GAS1, SVIL, NECAP2, CFL1, TP53I3, MN1, SKAP2, HNRNPH1, TUBA1B, DRAP1, ITPRIP, GNG11, FAM107B, LSM4, TCF7L2, RAC1, SCGB3A1, PSMB8, TPRKB, PRRT2, PPP1R15A, TMEM160, RTL8C, PRELID1, GRIK1, TFPI, GPX7, PARP4, AFDN, ISG15, HMOX1, IQGAP1, TXN2, HS3ST3B1, CANX, ASS1, MT-ND1, CREB3L1, GIMAP6, STOM, ELK3, DIXDC1, DGKE, PTPN12, CENPF, ADAM10, SCAND1, FDPS, LIMA1, FABP5, SLC7A8, BEX1, APOLD1, TUBB4B, TAGLN2, NBDY, CD40, MAF, ACP1, PTH1R, ECH1, PDE2A, ZEB1, GIMAP1, CXCL16, GRINA, CD276, AKAP19, MT-ND4L, VCAN, DHRS4L2, CRHBP, STX5, VPS29, CTSA, RHEB, SNAP23, ENG, EGLN2, LAMTOR4, HDAC1, S100A16, VAMP3, ARPP19, COLEC10, CD34, ALDOA, JUND, RGS16, RHOJ, NGFR, LGALS3, UBE2D3, MANSC1, PTP4A2, MAP3K11, ATP2B4, TRIL, GSTO1, BBLN, SH3BGRL, CDC37, PLXND1, ENTPD1, JMJD1C, SIRAL2, FOSB, CCDC167, COL16A1, MVB12A, HEXA, PXMP2, JUP, TSPAN18, FIBIN, RAB7A, TCEAL7, PRR13, DCHS1, ATP2B1, TNFRSF1A, HBEGF, CXCL2, PCOLCE, UGCG, EIF5A, HSPH1, RTRAF, SERPINA1, SH2B3, KCNE4, CSNK1A1, RSPO3, SARAF, CDKN1A, MRPL23, SOX17, CALHM6, NR5A2, ARPC5, PARVB, BORCS7, MRPL52, CTSK, NUDT14, SOX4, AKAP12, DSEL, EGLN3, MRC1, SLC7A7, RBMS1, PDLIM7, NDUFB3, AK1, NDUFB8, PCNA, SLIT3, TINAGL1, CIB1, CD164, ANP32A, ARPC5L, CCL14, MYDGF, RNASEH2C, SOD2, AMD1, SERPINB1, EMP2, ETS2, ARPC4, BNIP2, GNAI2, RCN3, TIMM8B, DNAJB11, NEXN, TGM2, HERPUD1, MAP1A, MGST1, GUCY1A1, ITM2A, CSTB, SLIT2, ACP2, CLU, DNAJA1, YIF1B, TIAM1, PXN, DBI, SLC39A3, CCND2, UROS, RAB11B, GIMAP4, LXN, HSD17B14, GUK1, UXT, TTC3, KIF17, NOS3, ICAM2, PSMA7, CPNE2, MYH9, FSTL1, EFNB1, ESAM, PIN4, MT1H, LHFPL6, PPP4C, TCEAL5, H4C3, MTPN, SHISA5, SDHB, UQCR11, DUSP5, EIF3J, ARL5B, CLK1, VKORC1, BOC, LSM5, RTN3, SH3BP5, FZD4, SERF2, SLC25A37, COPS9, CCDC80, MCL1, CACYBP, CDC42, TXNL4A, PGAM1, EDF1, DDX46, TIE1, RHOG, FAP, AP1B1, CCBE1, FCN3, WDR1, CLTA, ASAP1, SELENOH, LTAP1, MRPL12, SPTLC2, PDLIM3, CRACR2B, CFP, ST3GAL6, UBE2S, UBE2C, NFKBIA, MS4A6A, SH3GLB1, ARHGDIB, DUSP1, BNC2, IRF2BP2, CLTC, HSPD1, DGKZ, PARP1, CLEC14A, ANP32B, CKLF, ATP1A1, OGN, PEG10, LAMTOR1, CISD1, SNRPB, FAM43A, STAB2, FLRT2, TSHZ2, NFIX, ABRACL, ENO1, MT1G, HLA-E, H2AJ, OLFM1, TRIM44, NUTF2, NDUFV3, SOCS3, TMEM119, KIF20B, GCA, PLAAT3, ITGA1, RGL2, TMEM185A, MMP23B, CHMP3, SMIM30, RASGRP3, SNCG, NMRK1, HNRNPA3, SEC14L1, ARPC1A, CALM3, DLC1, NDUFB10, SLC44A2, SLC35A1, ARPC2, DYNLL1, ARPC3, CNN1, LYRM4, TUBA1A, MCTS1, RASAL2, RGS3, GET3, NINJ1, MAP1LC3B, LURAP1L, MAGEH1, PTGIR, SRSF7, APOE, NFIB, COL9A3, ZFHX4, NFIA, HSPA6, ANKRD37, PKM, KCNK6, TIMP3, TPP1, H2AZ1, TCEAL9, SPCS3, PCDH17, PAMR1, RAMP2, PGRMC1, RABAC1, NOVA1, SPTBN1, OSR1, DYSF, PLP1, APRT, CCDC50, HHEX, CNN3, INAFM1, HIPK2, UBE2L3, ADGRF5, AGTRAP, DNAJA4, MMRN1, C14orf119, PDAP1, SHE, CDK2AP2, DLL4, PET100, TM4SF1, SHC1, C19orf53, SNX6, MAST4, ADAM15, COPE, TOP1, F2R, RB1, MAGED2, NDUFA3, TMEM123, CHMP4A, CCN1, CRYL1, GPX1, DDIT4, CRYAB, DAAM1, PLTP, DDX3X, PAG1, CCND1, F2RL2, NR2F2, MEF2C, SLITRK6, MASP1, CLEC4M, RGS10, SLC2A3, SOX7, COA3, MMP2, SRD5A3, TMEM50A, CHCHD1, NDUFA8, NOP10, DUSP6, NDUFA1, CARD8, CELF1, BRD2, DHCR24, AGTR1, RDX, SLC27A3, LIMD2, SNX5, NGF, IGFBP2, ZFAND2A, ACLY, PEA15, SELENON, REX1BD, EMCN, SOSTDC1, GTF2I, KLF2, STMN1, MCFD2, AKAP1, ANXA5, EPHB4, TMSB15A, FN1, TSPAN7, RAB5C, SDF2L1, AP2A2, MRGPRF, TMED3, GTF3C6, ATP6V0B, LEPROTL1, LRRC59, TFPI2, PELO, TIMM10, ATP5MK, LYVE1, CRABP1, ARHGEF12, PNKD, CDKN1B, SNF8, MYL6, RBIS, SERTAD1, NOTCH4, CCL23, ICAM1, NDUFS3, ABCG1, HLA-C, CBX6, ACTR3, NTAN1, PDGFRA, NREP, IGFBP3, HSPA5, SNX18, SQSTM1, CCDC8, MAN1C1, FHL1, KDM6B, MRPL33, CMTM3, HSPB1, CCL2, LUZP1, MFNG, PSAP, PIEZO2, PSME1, NDUFAF3, BLCAP, UQCRB, AKR7A2, THY1, NKAIN4, ZNF467, FKBP1A, CFLAR, CRABP2, RAB10, CD44, PLAT, RNF24, UBL5, RAP2B, SIVA1, EIF2S2, IGFBP6, NDUFS7, YME1L1, HEBP1, NTRK2, ANAPC16, EBF1, RPA3, SOCS2, SAR1A, ENY2, PAM, KPNB1, ECHS1, CD320, HLA-A, ANXA2, EPS8
Column: 41467_2024_51487_MOESM4_ESM.xlsx-SupplementaryData1-Unnamed_0

Genes (1336): CNN3, CD14, F2RL2, CRYL1, HEXA, IFNAR2, ACTR2, APOC3, LGMN, AK2, RAMP2, TM4SF1, YME1L1, CCDC80, EDNRB, DDAH2, NFIA, GAS1, MEOX2, ICAM2, NOVA1, TMEM88, CBX5, RER1, JUND, P2RX4, CSRNP1, SNX5, PCDH12, LIMA1, SNX3, PDLIM7, EXOC3L1, RALY, DGKZ, ARL5B, EGFL7, HOPX, CCL14, PSME2, EIF2S2, MRPL18, LPP, FABP1, NPM3, CRHBP, SERPINB1, GGA1, ICAM1, NOTCH4, CAPZB, FBLN5, NUDT14, LRAT, KXD1, DBI, FAM43A, WWTR1, PFN1, UBL5, SSBP1, ADAM15, MXRA5, SGCE, HLA-E, TM4SF18, PEG10, FIS1, FBN1, MRPL37, ATP5MK, LSM5, BCAP29, UCHL1, TUBB4B, STX5, UPP1, CTHRC1, NFE2L1, ISLR, PSENEN, CKS2, IFT22, NINJ1, ETS1, HSD17B14, PEA15, GUCY1A1, SLIRP, UROS, NR1H4, HEXB, SERTAD1, PRRX1, COL4A1, SELENON, TMEM230, PIP4K2A, BPTF, PDIA6, GNG11, PTGES3, ARL2, RCN3, CHCHD1, HPCAL1, CALCRL, NPC2, ITPRIP, AP2A2, ELN, SLC39A7, ATP1B1, VASP, MRPL52, SELENOP, MT-ND4L, TGM2, GNAS, SCAND1, ARHGAP29, GSTK1, TSN, PXMP2, EPN1, TCEAL4, PXN, TACC1, MMRN2, IVNS1ABP, F8, AKR7A2, TMED3, CKS1B, CRABP1, NUSAP1, TCF21, NUTF2, PSMB6, CHMP4A, CD47, LPAR6, SMIM3, PDAP1, OLFM1, HSP90AA1, CD93, PTPRE, PPP1CC, HAPLN1, SLC35A1, SPTLC2, GRINA, CTTN, ANKRD37, ANAPC16, RAP2B, GIMAP7, PPIF, PRRT2, PLAAT3, CFLAR, AGTR1, MIDN, CCDC85B, CAVIN1, ZNF385D, SARAF, H1-2, AGTRAP, RYBP, CD81, HMGA1, PMF1, PON2, LTBP4, H2AZ1, EI24, CDC26, MARCKSL1, MLXIP, ID2, FAP, IDI1, ITM2B, USP1, TPST2, TOP2A, HINT2, CD164, VAMP3, AP2B1, ELK3, APOE, NEDD9, NAA10, FLRT2, FEZ1, ITM2A, PLXND1, DDX17, RNASE1, SERPINB6, IQGAP1, CD320, KCNK6, JUNB, MT1E, ACLY, SNX2, PPP1CA, DES, ZWINT, SPON1, SCGB3A1, HDAC1, INTS3, MGST2, STOM, CLEC4M, PLP1, SOD2, CRTAP, GUK1, SOCS2, DSTN, PCLAF, COPE, CMTM3, DTYMK, FGFR1, ETS2, CD4, PTP4A2, HSP90B1, IL33, RNF181, REEP3, DKK1, TMEM70, WDR1, YWHAH, BAX, CDKN1A, ATP5F1E, TSPAN14, GNAI2, SSPN, ARHGDIA, GOLGA4, LAGE3, GTF2I, PVALB, CSNK1A1, BORCS7, NOSTRIN, FRMD4B, CLDN5, CTNNAL1, PDLIM2, HAX1, ARPC1A, GULP1, KDELR2, MAP4K4, RAB13, EFNB1, COTL1, C1orf122, HEBP1, SHE, MASP1, ADAMTSL3, GMFG, PCNA, MRPL12, NFKBIA, PARP4, MRC1, NDUFA8, S100A10, PGAM1, SDHD, COX7A1, CFP, RUNX1T1, RAC1, FTL, GET3, RALB, ARMCX3, FAM107B, UQCRB, LIMCH1, CNOT7, EMCN, RBMS1, NDUFB5, FZD4, PRADC1, SYPL1, CLTA, MVB12A, TOP1, GSN, MTPN, EFNB2, ENG, IGFBP2, PIEZO2, MICOS10, HYAL2, BGN, JPT1, MAF1, CEMIP2, UGCG, RPL26L1, PNRC1, FKBP10, SNCG, CDC37, ADGRL4, MAP3K11, SYAP1, CYYR1, S100A6, SH3BGRL3, CRIP2, VAT1, CCDC50, MANSC1, RTN3, CYB5A, NUDC, DAB2, PDIA5, TLN1, NFKBIZ, ARPC5L, TNFAIP1, ACP1, FLT1, EIF4EBP1, RPS27L, GTF3C6, OSTF1, ARPC2, CASP4, FERMT2, MAPK3, CARHSP1, IGFBP5, GNB1, HSPA12B, ITGA9, CHMP3, MEF2C, NECTIN2, AP3S1, PAM, SAR1A, AFDN, PDCD6, RAB34, ACP5, MMP2, COX6C, VPS29, CCL2, CD44, DDR2, DLC1, COL5A2, LAMTOR5, SOX4, MRPS15, AKR1A1, S100A13, DDX46, COL9A3, ENY2, CCDC124, ATP6V0B, RAPGEF5, FXYD6, HNRNPD, ENSA, TGFBR2, UBXN1, TSPAN4, NR5A2, FCN2, RHEB, BRD4, AKAP13, DEK, CRYAB, COA3, ICA1, IGF1, HSPG2, PHGDH, IMP3, DHRS4L2, EIF5A, NID2, SLC7A7, GIMAP1, NPDC1, RANBP1, MGP, CTSL, RELN, FDPS, MID1, SMOC2, TECR, YWHAB, GIMAP4, MRPL23, ANXA5, LAMA4, MAP1A, EEIG1, MAPRE2, TAGLN, NTAN1, PTH1R, SELENOK, TCEAL9, CDO1, SRSF9, CCND2, DIO3, GOLIM4, ASAP1, H4C3, FAM167B, PRMT2, DUSP5, SRSF7, SOD3, HADHB, SERF2, PDE2A, KPNA2, ADAM10, GLIPR2, COL4A2, NUPR1, CCND1, HIGD2A, EDN1, NRN1, PIN4, HMOX1, TAGLN2, MRC2, GPX4, KTN1, ZNF467, OAZ2, BASP1, RABEP1, CRBN, BLCAP, SDC2, RHOB, ROBO1, RAB21, PRCP, MEIS2, EIF1AX, STMN1, MCL1, POLR1D, TFPI2, TYMS, SRGAP1, RHOJ, ADIPOR1, EGFL6, ATP6V1F, HNRNPAB, DPYSL2, UBE2B, MSN, GLMP, LGALS3, UBXN4, PRC1, C19orf53, UBE2S, TPM3, ECM1, NAMPT, MYDGF, FCN3, FLNB, NGFR, EHD3, COLEC10, RENBP, AK1, NARF, PDGFRL, ITGB5, FSTL1, CHMP2A, ARHGEF12, PARVB, PET100, RHOC, ADRM1, PCDH9, MT1H, LURAP1L, SLC7A8, ANTXR1, ATP5ME, PTTG1, EMILIN1, ANP32B, RASGRP3, THY1, TRAPPC2L, HSBP1, COL1A1, RTRAF, COL5A1, HSPE1, CAPN6, GPR183, ARPC4, RSPO3, CENPF, SPARCL1, CD34, CORO1B, GCA, BID, CDK2AP2, TGFB1, NDUFA1, ENO1, HINT1, RBFOX2, ZEB1, TGFBR3, STAB1, CCDC8, LMNA, IGFBP6, AK3, SERPINE2, LAMTOR2, WIPI1, CAV1, SECISBP2, DNTTIP2, UQCR11, LMCD1, FCGR2B, ARGLU1, TIMM10, IGFBP3, CCL23, HLA-DPB1, AKAP19, CSTB, ESAM, BRD2, INPP1, ANP32A, RAB7A, GASK1B, DONSON, MMRN1, MMP14, SNRK, PMP22, SOSTDC1, TMEM37, LTBP1, MYCT1, RAMP1, CETN2, SCN7A, LEPROTL1, RPS4Y1, EGLN3, EDF1, LGALS8, COXFA4L2, PCDH7, INHBA, MLF2, A2M, TCF7L1, NUDT3, DNAJB6, CPM, BCAM, RHOA, SQSTM1, ALCAM, EBF1, TFPI, KIF20B, MYH9, KLF2, NUCB1, RNF24, PGM2L1, CDKN1C, DAP, SOX17, FGF23, PECAM1, FYN, MAST4, NCKAP1, TMEM160, COL3A1, EGLN2, CLEC2B, DRAP1, ZNF281, PTPN12, FAM114A1, SHISA5, SH3TC1, WSB1, NTS, SIRAL2, PTTG1IP, TUBB2A, RASAL2, SPCS3, C1QTNF2, UBE2L3, AP1S2, MFNG, TRIM44, HHIP, NDUFA2, CPE, HPGD, PSEN2, TSC22D4, NPR1, PRKAR1A, CDH11, B2M, SH3BP5, OSR1, CDC42, SNRPB, TNFRSF11B, VAMP2, LYPLA1, ID1, SYT1, RPP25, RAB5C, VKORC1, ARPC5, GJA4, BEX1, ST13, LPAR1, DYNLL1, CXCL2, NECAP2, FOSL2, SKAP2, TUBA1C, CEBPD, EPS8, MAP4K2, KLF6, AP1B1, HIPK2, WARS1, NUDT1, LIMD2, CRELD2, SEC14L1, KPNB1, QSOX1, SRD5A3, NAGK, DYSF, EPHB2, CLIC1, TUBB6, S1PR1, MYO1C, LIFR, IRF2BP2, NDUFB2, UBE2D3, HSPA6, SDF2L1, SRRM2, MRPL22, HLA-B, PRSS23, MRPL17, PSMC3, NDUFB8, PRDX1, HNRNPA3, MRPS16, CYRIB, MT-ND1, TUBA1A, NBEAL1, SFRP2, CPNE2, SMTN, ZNF503, DNAJB1, POLR2I, SULF1, GATA4, THBS2, GNG5, CELF1, FIBIN, CAV2, TIMP3, CAVIN2, IL11RA, CTSB, ITGA1, SLITRK6, CNPY3, MN1, OLFML2B, PRELID1, TUBB2B, PRICKLE1, C7, PTMS, CASKIN2, TPI1, TSPAN5, ARHGAP23, COX7B, LAMB2, PLIN2, CAPZA2, CBX3, TIE1, SPATS2, GARRE1, TTC3, ITGA5, BHLHE40, TMEM256, HIBCH, TSHZ2, BAG3, ETFB, CD55, CLK1, F2R, KRT10, GPC3, TMEM123, PDGFRA, MAFF, MYC, NRP2, CD276, LHFPL6, VAMP8, NDUFAF3, DLL4, CLU, USP18, MANF, PRR13, SOX7, HSPH1, ACKR5, TPM4, BCAP31, TM2D2, FBN2, NDUFS7, DUSP1, SYNCRIP, CALM1, CAPG, JUP, GNAQ, SLC3A2, AKR1B1, CBX6, BNC2, CD151, MRGPRF, LSM4, NRK, NDUFB10, AURKAIP1, COPS9, SUMO3, ARRB2, CDKN1B, DIXDC1, COL21A1, DNAJC8, IFITM2, GRIK1, SH3BGRL, CREB3L1, B4GALT1, ANXA2, TXNL4A, CTSD, NT5E, ADGRF5, LAMTOR1, SELENOW, HGF, MZT2B, ADD3, S100A11, INAFM1, FOXS1, DAZAP2, H2AJ, CMTM8, SERPINB9, LUZP1, EIF5, BIRC5, LDB2, GNB2, SCARB2, TMEM50A, SLIT2, DEGS1, DBN1, CACYBP, VAPA, AKAP12, SERTAD3, PARP1, MCAM, KRT18, HSPA1A, NEXN, DNASE1L3, OGN, CREM, ARHGEF7, SPTAN1, CDH2, HHEX, TINAGL1, ATP2B1, ATP6V0E1, TSPAN18, ALDH18A1, POLR2L, GALNT14, SERPINF1, MAGEH1, BMPER, HP1BP3, ADAMTS13, AHNAK, CRK, RAB11B, SIVA1, FKBP2, DDIT4, FHL1, PLPP3, BICC1, TOB1, NMRK1, FBLN1, SLC44A2, LAMTOR4, ECHS1, OST4, PTPRN2, DEPP1, CRABP2, JMJD1C, PSMA7, LOX, RNASEH2A, FABP5, UBE2I, HACD3, CETP, PCDH17, NFIX, BUD31, RNASEH2C, MAP1B, SOCS3, CCNB2, TNFRSF1A, TIMP1, GPX3, PLK2, ATOX1, MIEN1, TSPO, PLAT, AIF1, HERPUD1, TUBA1B, CNN1, IMMT, TLCD4, PLVAP, COL1A2, RGS5, ARF6, PTGIR, NDUFB3, GPX7, TUBB, ERG, RBPMS, GOPC, GRAP, PCOLCE, CRACR2B, NOTCH1, KCTD12, CLTC, ARF4, LAPTM5, HLA-C, SELENOH, TEK, NOS3, TIAM1, LYRM4, RBIS, FSCN1, TP53I11, RB1, YIPF3, NGF, PGRMC1, KCNE4, HS3ST3B1, MRPL33, KLHDC8B, PPP1R15A, UACA, RBM25, SERPINA1, MFAP2, TPP1, ARL6IP4, DDIT3, ATP2A2, LGALS1, RTL8C, DGKE, ERP29, IFITM10, SLC2A3, VCAM1, SPON2, PDLIM4, C1QBP, NSG1, NUCB2, NR2F2, RGS10, SLC27A3, LXN, HSPB1, HSPA5, CCN1, DNAJB11, RGS3, AAMDC, CYBA, BNIP2, FKBP1A, PPM1F, ACTR3, ZFHX4, CHP1, NKAIN4, ZYX, NFIC, TRIO, IGFBP4, AP2M1, SLC39A3, EIF3J, HSPD1, SLC9A9, APLNR, CERCAM, SNF8, MYL6, MPST, CLEC14A, CKAP4, ABRACL, HCFC1R1, COL12A1, LRRC59, TRIL, DAAM1, RPS19BP1, FCER1G, ATP5IF1, IL6ST, TCEAL5, NOP10, GIMAP6, LRMDA, GRN, LYVE1, WDR26, ARPP19, CDCA4, SMC4, MYL6B, SMAGP, ATP5F1D, SNX6, VEGFA, UBA1, AP2S1, NPR3, CD200R1, MGAT1, C14orf119, NAXE, KRT8, ABHD17A, HIF1A, RGL2, YIF1B, ZFAND2A, NELFE, MACF1, HES1, GPX8, PAMR1, IQGAP2, TMEM119, CELF2, VAMP5, CCBE1, FOSB, SH3GLB1, EGR1, RASIP1, ADM, FAM241A, PRSS35, CANX, CTSK, MAP1LC3B, SELENOM, TMEM109, PAG1, NBDY, NDUFA3, ARL4A, NDUFV3, NR4A1, SNX18, PROCR, RDX, EMP2, CKLF, EPOR, CDC42EP1, RABAC1, PTPRB, KDELR3, NRP1, DNAJA1, ACP2, TPM2, RHOG, DLK1, ANGPTL4, RGS16, NTRK2, CD40, MT1G, CCDC34, BAG1, TSPAN7, PELO, SH2B3, FXYD5, DHCR24, MGST1, MLKL, H2AX, NDUFS3, NID1, NHERF2, APOLD1, GPX1, CCDC167, EMP1, PKM, LSM2, TCF7L2, FLT4, PSME1, HDAC7, MEIS1, NREP, TRIOBP, PDLIM5, AMD1, SRSF4, CARD8, HBEGF, APP, LUM, AFAP1L1, TPRKB, MTSS1, DUSP6, KLF4, CDH5, FCGRT, EIF5B, PDLIM3, TMEM219, CALHM6, MYADM, H1-0, ANXA1, CISD1, PNKD, PDLIM1, DDT, RALA, TRIM27, ROBO4, EBF2, TK1, NDUFS8, CDK1, SAT1, KCNJ8, FN1, TP53I3, ST6GAL1, TXNDC17, FILIP1L, EPAS1, CTSC, ALPL, HSPA1B, IPO11, FRZB, ABI3, HNRNPH1, IGFBP7, DPYSL3, VCAN, CTSA, LAMP1, AMHR2, POMP, CAST, INSR, COL16A1, MAGED2, SHC1, SDHB, NTF3, COX5B, UBE2C, TCEAL7, ARPC3, KDM6B, BBLN, AMDHD2, NUCKS1, MZT2A, COX5A, S100A16, NDUFB1, ECH1, RAP1B, CREB5, CFL1, TIMP2, OAZ1, RPA3, TCN2, PFN2, ALDOA, FXYD1, PHB1, REX1BD, THRAP3, YBX1, ASS1, SNAP23, RAB10, VCP, CXCL16, PPP4C, NHP2, OIT3, CHTOP, CIB1, NFIB, TXN2, ECRG4, EPHB4, PLAC9, MAF, UXT, LTAP1, MAPK1IP1L, STAB2, LPAR4, PSMB8, BNIP3, PPFIBP1, CALR, GSTO1, PGLS, CAPNS1, SVIL, APH1A, STEAP4, RBP1, PLTP, ARPC1B, C1orf54, SDCBP, MT2A, NPL, SPTBN1, SGK1, NDUFB4, CXCL14, PCBP1, COPZ2, TMEM255B, TIMM8B, SLC40A1, TCIM, PSAP, ACSM3, GGT5, CLEC1B, DNAJA4, ENTPD1, MYL12A, ATP2B4, RHBDD2, IL32, RNF145, COLEC11, PYCR1, ATP1A1, ST3GAL6, DDX3X, MRPL35, TMEM185A, ELF1, TPGS2, TMSB15A, MCTS1, DUT, KIF17, SMIM30, HLA-A, SNAI2, WASHC5, MS4A6A, CALM3, BOC, CBX1, DCHS1, ROBO2, SLC25A37, MAN1C1, QKI, ARHGDIB, RAB11A, IRF1, KDR, NICOL1, NAA38, MORF4L2, TOMM7, DTD1, ZFP36, H2AZ2, COLEC12, ISG15, GSDMD, RBPJ, EFNA1, APRT, DSEL, NDUFC1, FLOT1, FEZ2, SLIT3, MATN2, MMP23B, SET, MCFD2, YIF1A, ROMO1, GEM, JAK1, ARRDC3, HMGN2, SH3GL1, ABCG1, CTNND1
Column: 41467_2024_51487_MOESM4_ESM.xlsx-SupplementaryData1-gene

Paper: PMC11358266
